Gene lists read by software from the paper's tables and supplementary files (Rummagene). Names were converted to human gene symbols, whatever the organism studied; row order is not kept.

Genes (351): AARS1, ABRAXAS2, ACSL6, ACTR1A, ADAM9, ADCY6, AFTPH, AKIRIN2, AMER1, AMER2, ANKIB1, ANO6, AP2B1, APPBP2, AQP4, ARHGAP19, ARL15, ATF6, ATG14, ATOSA, ATP11A, BACH1, BAG2, BAZ2B, BCL2L1, BCL2L2, BICC1, BIRC6, BMP2, BMP2K, C1R, C20orf144, C6orf47, CACNA1C, CADM3, CALCOCO2, CAMK2N1, CAPN1, CCNYL1, CDH11, CDK17, CDK8, CDYL, CEMIP, CEP63, CERCAM, CHRM3, CLIC2, CLSTN2, CORO2A, CREB3L1, CRTC3, CTCF, CTSV, CTTNBP2, CUL3, CYTH2, DAG1, DENND2B, DGKH, DNM3, DOK4, DPP10, DPYSL2, DTNA, DYNC1LI2, EAF1, EEIG1, EGR2, EIF2AK2, EIF4G2, ENTPD5, EPB41L2, ERBB4, ERBIN, ERC2, ERLEC1, EXTL1, FADS1, FBN1, FBN2, FBXL4, FBXO45, FCHO2, FECH, FEN1, FES, FKBP4, FLRT2, FNDC5, FOXN2, FOXP2, FRAS1, FUT1, FXR1, FYCO1, GALNT16, GIT1, GLI3, GLIPR1, GLRX5, GNG12, GPD1L, GPR107, GPR161, GPR85, GPRIN3, GUCD1, HAND2, HDAC7, HDGFL3, HEG1, HEY1, HMGN5, HNRNPH3, HSPA13, HSPA4L, IFFO2, IGF1R, IGFBP5, IGSF3, IL1RAPL1, IMPG1, JMJD7-PLA2G4B, KAT2B, KATNBL1, KBTBD2, KCND3, KIAA0753, KLF6, KLF9, KLHL5, KLK10, LAMC1, LAMP2, LANCL3, LCOR, LDLR, LHX2, LHX9, LMAN1, LMNB1, LRAT, LRP4, LRRC75A, LSM14B, LYSMD3, MAGI2, MAPK4, MARK1, MECOM, MED28, METTL8, MFHAS1, MICAL3, MID2, MINPP1, MIPOL1, MLIP, MMD, MNS1, MOB1B, MOB3A, MPP2, MSMP, MYCBP2, MYH9, MYO10, NAA20, NAALADL2, NCOA1, NCS1, NCSTN, NDRG3, NFE2L2, NIPA1, NLK, NOG, NPL, NT5C1A, NUCKS1, NUFIP2, NUMBL, OGT, OSBPL6, OSTM1, OTULINL, PABPC1L2A, PABPC1L2B, PAK4, PALM2AKAP2, PANK3, PARD6B, PAX5, PAX6, PAX9, PBRM1, PDE7A, PDGFRA, PEDS1, PEDS1-UBE2V1, PFN2, PGAP3, PGP, PHACTR2, PHF6, PIN1, PITX2, PLD2, PLOD1, POGK, POLR3H, PPARGC1A, PPP1CC, PPP1R12A, PPP1R9A, PPTC7, PROX2, PRR14L, PRRG1, PSMF1, PSRC1, PTBP3, PTP4A3, PURB, PXMP4, RAB10, RAB11A, RABIF, RAD1, RAD54L2, RALA, RALGPS1, RAN, RAP2B, RASSF2, RBM39, REST, RFFL, RIC1, RIC8B, RLIM, RNF169, RNF19A, ROR1, RPS6KA6, S1PR1, SAP30, SBF1, SBNO1, SCRN1, SEC22C, SEL1L, SENP5, SERPINC1, SH3D19, SHF, SHROOM3, SIAH1, SLAIN1, SLC29A4, SLC2A1, SLC30A5, SLC38A2, SLC39A9, SLC41A2, SLC44A2, SLC68A1, SLC6A6, SLC71A1, SLF2, SLMAP, SMAD2, SMOC2, SMURF1, SNTB2, SNX12, SNX2, SNX27, SOCS7, SORCS1, SPRY1, SRCAP, STC2, STK3, STOX2, STRADB, STRN, SULF1, SULF2, SYS1, TAF9B, TBC1D12, TBC1D22B, TENT5A, TFCP2, TGFBR1, THRA, TIMM23, TJP1, TLR4, TM7SF3, TMEM115, TMEM123, TMEM168, TMEM218, TMEM50A, TMEM98, TMOD2, TNN, TOP2B, TP53INP1, TPCN1, TPGS2, TRIO, TRMT61B, TSC22D2, TSPAN12, TSPAN17, TSSK2, TTK, TTYH2, TULP4, UBE2I, UBE2J1, UBE2V1, UBR5, UBXN7, USP6NL, UST, VEZF1, WASF1, WBP1L, WDFY3, WDR37, WNK4, WNT1, YES1, YOD1, ZBTB10, ZBTB41, ZBTB7A, ZC3HAV1, ZDHHC20, ZHX1, ZNF639, ZNF652, ZNF710, ZNF74, ZNF800, ZNF827
Column: supp_075176.120_Supplemental_Tables.xlsx-Supplemental_Table_S2-5p_but_not_3p_1_or_3p_2_357
Caption: Supplemental Material

Genes (502): ABCA12, ABL1, ACBD5, ACTA1, ADA, ADD3, ADGRB2, ADGRG4, ADGRL1, AGFG2, AGO1, AIDA, AK4, AKAP13, ALDH5A1, ALG11, AMMECR1, ANGEL2, ANKS1B, AP2M1, AP4E1, ARHGAP12, ARHGAP18, ARHGAP5, ARID5B, ARIH2, ARNT2, ARRB1, ASB6, ASCC1, ATL3, ATP1B2, ATP2B1, ATP2B4, ATP9A, B4GALT4, BACC1, BAP1, BCL2L2-PABPN1, BHLHE40, BRPF3, BTBD7, C17orf75, C1GALT1, CABLES1, CABP7, CACNA1E, CADM2, CAMK2G, CAMKK1, CAMKV, CAP1, CAPRIN2, CASC3, CBARP, CCDC144A, CCDC74A, CCDC97, CCER1, CCNT1, CCS, CDH8, CDKN2AIP, CEP170, CERS6, CHD8, CHST14, CIC, CISD3, CLEC16A, CLMN, CLOCK, CLTC, CNPY3, COA5, COL23A1, COL4A1, COL7A1, COLQ, CPEB2, CPSF6, CREBZF, CRK, CRKL, CSE1L, CTBP2, CTDSPL2, CTNNBL1, CTSW, CUL2, CXCR4, CXCR5, CYB561, CYLC1, CYLD, DAB2, DAZ4, DBNL, DBP, DCP2, DCTN5, DDA1, DDI2, DDX19B, DDX27, DDX42, DEF6, DENND4C, DEPDC5, DESI1, DIP2B, DLGAP3, DLX5, DNAAF19, DNAJB1, DNAJC5, DNM1L, DONSON, DUSP2, DYRK1A, E2F3, ECE1, EDEM1, EIF4EBP2, ELAVL3, ELK4, ELL, ELMO1, ELOVL1, ELOVL5, EMC8, EMSY, ENAH, EPC1, EPC2, EXOSC7, EYA4, EZH1, FAM110D, FAM174B, FAM222B, FAM53B, FAM78B, FBXO42, FBXW11, FCGRT, FGD5, FGF13, FHDC1, FMNL3, FN1, FPGS, FRMPD3, FRS2, FUBP3, FURIN, FZD2, G3BP2, GABRB1, GADD45G, GARRE1, GATA6, GBA1, GHR, GINS2, GK, GLT8D1, GLYCTK, GOLPH3L, GREB1L, GRIA1, GRIA4, GRID2, GRIK2, GRIN3A, GRM4, GRN, GSK3B, GSTM3, GXYLT1, HAP1, HCFC1, HELLS, HHIP, HIF1A, HMG20A, HMGB3, HMGCR, HMGCS1, HNRNPA0, HNRNPA2B1, HNRNPAB, HNRNPDL, HNRNPK, HOOK1, HOXA11, HP1BP3, HS3ST2, HSF2, HSPD1, HSPH1, IL17RD, IL17RE, IL6ST, ILKAP, ILRUN, ING1, IRF2, IRF6, ISCA2, ITGA10, ITGA6, ITSN1, JAK1, KCNC3, KCNC4, KCNJ9, KCNK10, KCTD15, KCTD16, KDM2A, KDM3A, KIAA1549, KIAA1549L, KIAA2013, KIF5B, KLF2, KPNA3, LAMC3, LFNG, LIF, LIMK2, LIPA, LMTK2, LONRF3, LPAR2, LRIG1, LRP6, LRRC59, LRRFIP1, LTBP1, MACIR, MANEA, MAP3K3, MAPK8, MARCKSL1, MBD6, MBNL3, MEF2C, MET, MFAP2, MGAT3, MIA3, MICOS10-NBL1, MIDEAS, MOB3B, MOBP, MRC2, MRPL48, MRPS23, MSH5, MTPN, MXI1, MYO5B, MYPN, MYT1L, NAALADL1, NAGA, NAV3, NBL1, NCOA5, NCOA7, NDST2, NDST3, NEMP1, NF1, NFIB, NHLH2, NID1, NME1, NOL4, NPFFR2, NR2C2, NR4A3, NR6A1, NRIP3, NTN4, NUDT18, OSBPL10, OTUD7A, P4HA1, PABPC1, PABPC3, PABPN1, PAM, PANK2, PAQR4, PAQR7, PAX2, PAX7, PDPK1, PEG10, PELI2, PET100, PHF8, PHLPP2, PI4K2A, PIK3CB, PIK3R1, PIP4K2A, PIP4P1, PKP1, PLEKHA2, PLEKHA8, PLEKHM1, PLEKHM2, PLXNA4, POGZ, POLR2F, POMT2, POTEG, POTEM, POU3F3, PPARGC1B, PPFIA2, PPP1R10, PPP2R5E, PRKAB2, PRKCB, PRKCE, PRKD1, PTGFR, PTPRJ, PTPRM, QTMAN, RAB11B, RAB23, RAB5B, RAD51D, RAI14, RASSF1, RBM12, RBM15B, RBM33, RBM45, RCAN1, RCHY1, RERE, REV3L, RFX5, RFXAP, RHOC, RIT2, RNF20, RNF34, RNF40, RSBN1, RSPH9, RTL8A, RTN2, RTN4, RUBCNL, RUFY4, RYBP, S1PR2, SACK1D, SAMD12, SATB1, SBK1, SCRG1, SCYL3, SDHC, SDHD, SEC23IP, SEC61A1, SELENOI, SEMA3A, SEPHS1, SERAC1, SETD1A, SFT2D2, SH3BGRL3, SHANK2, SHANK3, SHC1, SIN3B, SIPA1L3, SIX5, SLC17A9, SLC23A2, SLC25A29, SLC29A2, SLC35F6, SLC36A4, SLC46A1, SLC7A14, SLC7A6, SLC8A1, SLITRK1, SLITRK4, SMAP1, SMG1, SNCA, SNRNP27, SNX19, SNX21, SNX22, SOCS5, SORT1, SPINDOC, SPOUT1, SRCIN1, SRPK1, SRRM1, SS18, SSH1, STARD3NL, STARD4, STIM2, STK35, STK4, STXBP4, SUGP1, SVOP, SYVN1, SZT2, TACC1, TAF11, TAF4, TARDBP, TAX1BP3, TCF4, TENM2, TENT5C, TGFBR3, THAP1, THPO, TIGD3, TLL1, TMED7, TMED8, TMEM11, TMEM127, TMEM184B, TMEM208, TMEM229B, TMEM94, TNFAIP1, TNFSF12, TNRC6A, TPK1, TRAF6, TRIM28, TRMO, TRMT10B, TSPO2, TSPYL1, TSPYL5, TSPYL6, TTBK1, TTC9, TUB, UBALD1, UBE2E2, UBE2L3, UBR2, UBTF, UNC45A, UNC5C, UQCR10, USP15, USP32, USP36, VPS13D, VPS37C, VTI1B, WASF2, WDR55, WDR82, WNT2B, WNT9B, XPNPEP2, YWHAE, YY1, ZDHHC18, ZFAT, ZFHX4, ZFP36L2, ZFYVE26, ZHX3, ZMAT3, ZNF292, ZNF423, ZNF445, ZNF618, ZNF638, ZNF646, ZNF704, ZNF706, ZNF839, ZNRF3, ZRANB1
Column: supp_075176.120_Supplemental_Tables.xlsx-Supplemental_Table_S2-3p_1_but_not_5p_or_3p_2_507
Caption: Supplemental Material

Genes (328): ABHD15, ACER2, ACVR2B, ADCY9, AFF4, AGO2, AGO4, AHDC1, AHRR, ALX1, ANK2, AP2A2, APOLD1, ARHGAP35, ARID1B, ARID2, ARL4C, ARMC5, ATG4B, ATL2, ATP1B1, ATP2A2, ATP2B2, B3GALNT1, B3GALNT2, BACE1, BAK1, BCL2, BCL9L, BDNF, BRWD3, BTG1, CABLES2, CACUL1, CAPRIN1, CAPZB, CCAR2, CCDC179, CCNT2, CD274, CDC42EP3, CDC5L, CDC7, CDH18, CDK6, CELSR3, CENPC, CHD7, CHL1, CMTR1, CNEP1R1, CPE, CPEB1, CTBP1, CXADR, CYTH3, DAZAP2, DDX52, DELE1, DENND11, DENND6A, DGKE, DGKG, DNM1, DOCK9, DTX4, E2F7, EGLN3, ELOA, EN2, EPHA4, EPOR, ERLIN2, FAF2, FAIM, FANCA, FBXL20, FBXW7, FCRLB, FGF12, FHL5, FOXG1, FOXP1, FRRS1, FXYD6, G6PC2, GAB1, GAB2, GAD2, GDPD5, GLG1, GMFB, GOPC, GPCPD1, GPN2, GPR12, GPR158, GSG1L, HDC, HIF1AN, HIPK3, HLF, HMGN3, HMGXB4, HNRNPA3, HOXA9, HOXB5, HPCAL1, HPCAL4, HR, HS3ST5, HS6ST2, HSPG2, IFRD1, IL21R, INO80, INO80D, IP6K1, IQCJ-SCHIP1, ITK, KCMF1, KCNB1, KHDRBS3, KIAA0232, KIF1C, KLF4, KLF5, KMT5B, KPNA1, KPNA4, KPNB1, KRT2, LATS2, LPP, LRRC4C, LSM11, LUZP1, LYG2, MAGIX, MAP1LC3A, MAPRE3, MARCKS, MCTS1, MECP2, MED12L, MELK, MEMO1, METAP2, MKRN2OS, MMP16, MOCS2, MOSMO, MPZL1, MRFAP1, MSH3, MSH6, MSI2, MVB12B, MYB, MYLK4, NAA50, NDC1, NEXMIF, NFATC4, NKAIN2, NKAP, NKRF, NNAT, NOMO1, NOMO3, NR1I2, NR2F2, NREP, NRG3, NRIP1, NSF, NUP153, NUP188, NXN, OGFRL1, OLA1, ONECUT2, ORC6, OTUD7B, OTULIN, OTX2, P2RY2, PAG1, PAK2, PAPSS2, PARP2, PCDH11Y, PCDH17, PCDH7, PCDH8, PCGF5, PHF12, PIAS2, PIP4K2B, PITPNM3, PKD2, PLPP3, POFUT4, PPIL1, PPM1A, PPP1CB, PRCP, PRKG1, PROX1, PTEN, PTPN1, PTPN3, PURA, PXYLP1, PYGO1, RAB27B, RAB2A, RAB8B, RARB, RASA2, RASGEF1B, RASSF6, RBFOX2, RBMS1, REEP5, REL, RELCH, RFT1, RFX1, RHOA, RIOX2, RNF115, RNF152, RNF7, ROBO2, RPL11, RRAGC, RRAS2, RTL3, RTN3, RUNX1T1, SAR1A, SCHIP1, SDC4, SGIP1, SIK2, SKIL, SLAIN2, SLC10A4, SLC25A36, SLC35B2, SLC35F1, SLC5A1, SLC5A3, SLC6A9, SLC7A1, SLTM, SMARCA2, SMARCC1, SMIM13, SOBP, SOCS4, SON, SOS1, SP3, SPPL3, SPRED2, SREK1, SRGAP1, SRGAP3, SRPX2, SRSF10, SSR2, STAG2, SUZ12, TAB2, TADA3, TAF2, TAFA1, TBC1D25, TENT4A, TET2, TET3, TGFA, TGIF2, TIFAB, TLL2, TMEFF2, TMSB15B, TNFRSF8, TNKS, TOGARAM1, TRIM33, TRIM39, TRIM71, TRPM7, TSPAN3, TSTD2, TTC1, TTN, TXLNG, UBAP2L, UBE2H, UBE2Q1, UBN2, UBQLN2, UBR1, UBXN10, UFC1, UNKL, USP31, USP49, VANGL2, VAPA, VTI1A, WDFY1, XPR1, ZBTB18, ZBTB38, ZC3H7B, ZFAND5, ZFPM2, ZMYM4, ZNF146, ZNF226, ZNF24, ZNF644, ZNF777
Column: supp_075176.120_Supplemental_Tables.xlsx-Supplemental_Table_S2-3p_2_but_not_3p_1_or_5p_332
Caption: Supplemental Material

Genes (24): ABCA1, ADAMTS5, ANKFY1, ANKRD12, DNAJB4, EHD4, IPO7, IPPK, KDM7A, KIF1B, MATR3, MGAT1, NCKAP1, NPR3, PRPF38A, RALGPS2, RGMB, SPRED1, SUSD6, TEAD1, TMEM120B, TMEM260, TRIM44, VEGFA
Column: supp_075176.120_Supplemental_Tables.xlsx-Supplemental_Table_S2-5p_and_3p_1_but_not_3p_2_25
Caption: Supplemental Material

Genes (29): BCL9, CALU, CAND1, CCDC85C, CHIC2, CREB1, DCUN1D3, ELAVL2, GLUL, HDAC4, HMBOX1, HS2ST1, JAG1, KDM5A, MAPK1, MED13, MIER3, NECTIN3, NFAT5, NFYA, PAFAH1B2, RPS6KA3, SMARCC2, SMCR8, SOX4, SP4, SPRY4, TTYH3, YWHAG
Column: supp_075176.120_Supplemental_Tables.xlsx-Supplemental_Table_S2-5p_and_3p_2_but_not_3p_1_30
Caption: Supplemental Material

Genes (111): ABHD2, ADAM17, AEN, AHCYL2, ALDH1A3, ANGEL1, APLP2, AQP10, ARIH1, ATF7IP, ATXN7L3, ATXN7L3B, BAG1, BAHD1, BSN, CASD1, CBL, CHIC1, DAAM1, DACH1, DAND5, DCUN1D1, DDN, DDX11, DDX5, DRP2, DYNLL2, EIF5A2, FAM199X, FBXO21, FBXO33, FBXO44, GABRB2, GAN, GRHL2, GRM2, HBP1, HGF, HIC1, HNRNPA1, HNRNPUL2, IRGQ, KANSL1, KAT7, KCNK17, KCTD6, KHDRBS2, KIF2A, KIF5A, LARP1, LDLRAD4, MAFG, MAP2K6, MEIS2, MLLT3, MMRN2, NCAN, NOVA1, NSL1, NUCLEOLIN, PACSIN1, PCDH10, PDE3A, PEAK1, PGBD5, PI4KB, PIK3CA, PLXNC1, PTCH1, PTCHD1, RAB21, RAB30, RELT, RNF44, RUSC1, SAMD8, SCN1A, SCN3A, SIRPA, SIRT1, SLC30A3, SMUG1, SNAP25, SOX12, SSR3, SYN1, SYNC, TAF1D, TENM1, TLE4, TMEM178B, TNIK, TPRG1, TRPS1, TTC39C, TYRO3, UBP1, UCK2, USP1, USP34, USP9X, VGLL2, VKORC1L1, VSX2, WDFY2, WDR91, YWHAZ, ZBTB35, ZC3H4, ZC3H6, ZNF207
Column: supp_075176.120_Supplemental_Tables.xlsx-Supplemental_Table_S2-3p_1_and_3p_2_but_not_5p_112
Caption: Supplemental Material

Genes (1460): AARS1, ABCA1, ABHD17C, ABI1, ABI3BP, ABL1, ABTB3, ACKR3, ACOT2, ACOT7, ACSL3, ACSS2, ACTA2, ACTB, ACTR1B, ACY1, ADA, ADAM17, ADAM19, ADAMTS1, ADAR, ADARB1, ADCY4, ADD3, ADGRG1, ADGRG2, ADIPOR1, ADIRF, ADK, ADRB2, ADSL, AFF3, AGGF1, AGRN, AHNAK2, AIDA, AK3, AKAP11, AKNA, AKR1C2, ALDH1A3, ALDH1B1, ALDH3A2, ALDH3B1, ALG14, ALG3, ALG8, ALYREF, AMDHD2, AMY1B, ANAPC13, ANAPC15, ANGPTL7, ANKIB1, ANKRD10, ANKRD12, ANKRD28, ANKRD37, ANKRD9, ANLN, ANTXR1, AP2M1, AP2S1, APH1B, APMAP, APOBEC3B, APOBEC3G, APOO, APPL1, ARF4, ARFGAP2, ARHGAP1, ARHGAP12, ARHGAP21, ARHGAP22, ARHGAP28, ARHGDIB, ARHGEF19, ARHGEF2, ARHGEF3, ARHGEF7, ARID5B, ARL5A, ARL6IP1, ARLN, ARMC1, ARMC5, ARPC1B, ARRDC2, ARSA, ARSB, ARSD, ASF1B, ASNS, ASPM, ATAD2, ATG2A, ATP1A1, ATP1B1, ATP1B3, ATP2A2, ATP2C1, ATP5MC1, ATP6V0A1, ATP6V0D1, ATP6V1A, ATP6V1B2, ATP6V1D, ATP6V1G1, ATP8B2, ATP9A, ATPSCKMT, ATRAID, ATXN7L3, AURKA, AURKB, AXL, B4GALT2, B4GALT3, B4GALT4, BARD1, BASP1, BAZ1B, BCAS4, BCKDHA, BCL2L13, BCL3, BCL6, BEND5, BET1, BEX1, BEX3, BIRC3, BIRC5, BMP2, BMPER, BMPR2, BNIP3L, BOLA2, BRPF3, BST2, BTBD10, BTBD6, BTG1, BUB1, BUB3, BUD23, C12orf75, C1GALT1C1, C1QBP, C1QTNF5, C1orf115, C1orf122, C1orf53, C2CD2, C2CD4B, C5, C5orf15, C6orf136, C6orf47, C6orf89, C9orf40, CA12, CA2, CA9, CACHD1, CALR, CALU, CAMSAP2, CANX, CAP1, CAP2, CAPNS1, CASP1, CAV2, CAVIN3, CBFB, CBL, CBLB, CBX1, CBX5, CBX7, CCDC34, CCDC71, CCL2, CCL20, CCL8, CCN1, CCN2, CCN5, CCNA2, CCNB1, CCNB2, CCND2, CCNE2, CCNF, CCNO, CCNT1, CCNY, CCT2, CD151, CD276, CD44, CD46, CD8B, CD9, CDC14B, CDC20, CDC25A, CDC45, CDC7, CDCA3, CDCA4, CDCA5, CDCA7, CDCA7L, CDCA8, CDK1, CDK18, CDK19, CDK2AP2, CDK5RAP3, CDK6, CDKN1A, CDKN2D, CDKN3, CDS2, CDT1, CEBPB, CEMIP, CENPA, CENPE, CENPF, CENPK, CENPL, CENPM, CENPN, CENPW, CEP350, CEP55, CEP85, CERT1, CETN2, CETN3, CFAP69, CFAP96, CHAF1B, CHCHD5, CHEK1, CHKB, CHMP2A, CHMP4B, CHST3, CHST6, CHSY3, CHUK, CILP, CIRBP, CISD1, CITED2, CKAP2, CKAP2L, CKAP4, CKB, CKS1B, CKS2, CLCN7, CLDN1, CLDN23, CLDND1, CLEC16A, CLEC3A, CLIC3, CLIC4, CLIP1, CLN5, CLP1, CLPTM1L, CLTA, CMC2, CMSS1, CMTM4, CMTM6, CNIH1, CNN2, CNOT4, CNOT6, CNOT8, CNPY2, CNTNAP1, COL11A1, COL12A1, COL16A1, COL1A1, COL1A2, COL2A1, COL4A1, COL8A2, COMMD7, COMP, COPE, COPG1, COPS3, COPS4, COPZ2, COQ2, COXFA4L3, CPEB2, CPNE1, CRACR2B, CRBN, CRELD2, CRIP1, CRIP2, CRISPLD2, CRK, CRLF1, CRTAP, CRYAB, CS, CSE1L, CSNK1E, CSPG4, CSRP1, CTBS, CTPS1, CXCL12, CXCL16, CXCL8, CYB561D1, CYB5R2, CYFIP2, CYP20A1, CYP26A1, CYP26B1, CYTH1, CYTH2, CYTL1, DAPK2, DAPK3, DBT, DCAKD, DCBLD2, DCPH1, DCTN6, DDAH1, DDIAS, DDIT3, DDIT4, DDIT4L, DDOST, DDX41, DDX60, DDX60L, DEF8, DENND5B, DENR, DEPP1, DHCR24, DHRS3, DHX32, DHX37, DIAPH3, DICER1, DIP2B, DLGAP5, DMRTA1, DNAJA4, DNAJB11, DNAJC9, DNM1L, DNMT1, DOCK5, DONSON, DPH5, DPY19L1, DPY19L3, DPY19L4, DPYSL3, DRAM1, DSN1, DUSP1, DUSP10, DUSP18, DUSP5, DUT, DYNLL2, DYNLT2B, E2F2, EBP, EDEM1, EEF1B2, EEF2KMT, EFHD1, EFNA4, EHD1, EI24, EIF2AK2, EIF3H, EIF4E2, EIF4G1, ELAPOR2, ELL, ELN, ELOC, ELP2, ELP6, EML4, EMP1, ENAH, ENDOD1, ENO2, ENO3, ENOSF1, ENTPD3, ENTPD6, EPSTI1, EPYC, ERI1, ERO1A, ERRFI1, ETFB, ETS1, ETV6, EVI2A, EXO1, EXO5, EZR, FADS1, FAF2, FAM110B, FAM111A, FAM117B, FAM156A, FAM174B, FAM3C, FAM43A, FAM53C, FAM86B1, FANCD2, FANCG, FBLN2, FBN2, FBXO21, FBXO32, FBXO33, FBXO34, FBXO5, FBXW11, FCGR2B, FCMR, FDPS, FECH, FEN1, FGF11, FGFR3, FGGY, FHL1, FHOD3, FICD, FILIP1L, FIS1, FKBP2, FNIP2, FOS, FOXD1, FOXM1, FOXN3, FOXO3, FRMD6, FRMD8, FSTL1, FTH1, FYCO1, G0S2, G6PC3, GADD45A, GALC, GALE, GALNT1, GALNT10, GALNT16, GARRE1, GAS1, GAS6, GBA1, GBGT1, GBP2, GBP4, GCNT1, GCNT3, GCSH, GDF15, GEM, GFRA2, GFUS, GGCT, GID8, GINS2, GINS4, GLB1, GLB1L, GLIPR1, GLIPR2, GLIS3, GLO1, GLRX, GLT8D2, GMNN, GMPS, GNG10, GOLGA3, GOT2, GPD1L, GPER1, GPHRB, GPR19, GPR88, GPSM2, GPT2, GPX3, GPX8, GREM1, GTSE1, GXYLT1, H1-0, H1-10, H1-2, H2AC18, H2AC19, H2AC20, H2AC6, H2AZ1, H2BC12, H2BC21, H2BC5, H4C3, HACD3, HAPLN1, HAUS4, HAUS8, HBP1, HDDC2, HDGF, HDHD5, HECA, HECTD3, HELZ2, HERC5, HERC6, HFE, HIF1A, HIGD2A, HINT3, HIRIP3, HIVEP1, HJURP, HK1, HLA-A, HLA-B, HLA-C, HLA-DRB3, HLA-E, HLA-F, HLA-G, HLX, HMBS, HMGB2, HMGN1, HMGN2, HMMR, HMOX1, HNRNPA3, HNRNPAB, HNRNPUL1, HNRNPUL2, HOPX, HOXC6, HPF1, HRCT1, HROB, HSBP1, HSD17B10, HSPA12A, HSPA5, HSPA8, HSPB6, HTR2A, HYAL1, HYLS1, IAH1, ICA1L, ICAM4, ICMT, ID1, IDH2, IER3, IFI16, IFI35, IFI44, IFI44L, IFIH1, IFIT2, IFIT3, IFITM1, IGF2BP2, IGFBP1, IGFBP5, IGFBP6, IKBIP, IL17RB, IL18BP, IL6, IMP3, IMPDH2, ING2, INSIG1, IQCK, IQSEC1, IRAK2, IRAK3, IRF1, IRF2BP2, IRF7, IRS2, IRX3, IRX6, ISCU, ISG20, ISLR, ITGA11, ITGB8, JAG1, JAK1, JAM2, JAM3, JARID2, JUNB, KANSL1, KAZALD1, KCNJ2, KCNMA1, KCNQ3, KCTD20, KDELR1, KDELR2, KDELR3, KDSR, KHDC1, KHDRBS3, KIF11, KIF14, KIF1B, KIF20A, KIF20B, KIF23, KIF2C, KIF4A, KIFC1, KLF2, KLHL24, KNSTRN, KNTC1, KPNA2, KRT10, KYNU, LACTB, LAG3, LAMTOR3, LANCL1, LBP, LCLAT1, LHFPL2, LIG1, LIMS2, LIPA, LIPT1, LMAN2L, LMF2, LMNB2, LMO4, LONP2, LOXL1, LOXL4, LPIN1, LRFN3, LRFN4, LRR1, LRRC32, LRRC37B, LRRN2, LSM3, LSM4, LTBP2, LY6E, LYN, LYRM1, LYVE1, MAD2L1, MAFB, MAFF, MAFG, MAGED1, MAGED2, MAGEH1, MAMDC2, MAMLD1, MANF, MANSC1, MAOA, MAP1B, MAP1LC3B, MAP3K8, MAPK6, MAPKAPK2, MAPRE2, MARCKSL1, MATN2, MATN3, MBP, MCM2, MCM3, MCM4, MCM5, MCM6, MCM7, MCOLN2, MCRIP1, MCUR1, MDH1, MED20, MED28, MED29, MED30, MED9, MEGF6, MELK, MEST, METRN, MFAP4, MFSD1, MFSD12, MGARP, MGLL, MGME1, MGST2, MICU1, MID1, MINPP1, MKLN1, MKNK1, MKRN1, MLEC, MLH1, MLLT6, MMP1, MMP13, MOB1A, MOCOS, MOCS1, MOGS, MPDU1, MPHOSPH9, MPRIP, MPV17, MPZL1, MRAP2, MRGBP, MRI1, MRPL13, MRPL14, MRPL20, MRPL35, MRPL40, MRPL44, MRPL54, MRPS7, MSANTD3, MSC, MSH6, MSMP, MSRA, MSRB3, MT1E, MT1F, MT1G, MT1H, MT1M, MT1X, MT3, MTDH, MTPN, MTR, MTURN, MVP, MXD3, MXI1, MXRA5, MXRA8, MYBL1, MYC, MYDGF, MYO1C, MYO5C, MYOC, MYPOP, N4BP2L2, NAAA, NACC2, NAMPT, NARF, NCAPD2, NCAPD3, NCAPG, NCAPG2, NCK1, NCOA4, NCOA7, NDC80, NDN, NDP, NDUFA9, NDUFAF2, NDUFB2, NDUFB7, NECAP1, NET1, NFIB, NFIL3, NFKB1, NFKBIZ, NFX1, NGEF, NIPA2, NKIRAS2, NMB, NME1-NME2, NME2, NOL3, NONO, NOS2, NPC1, NPDC1, NPEPPS, NPR2, NPR3, NR3C1, NRAS, NREP, NRP2, NSF, NSMAF, NSMF, NT5DC2, NT5DC3, NTN1, NUCB2, NUCKS1, NUDT5, NUDT6, NUMB, NUMBL, NUP37, NUSAP1, OAS1, OAS2, OAS3, OASL, OBI1, ODC1, OGN, OIP5, OPTN, ORC3, ORC6, OSGIN1, OSR1, OST4, OSTC, OSTCP2, OXCT1, OXSR1, P3H1, P3H2, P3H3, P3H4, PABPC4, PAG1, PAIP2, PAK2, PALLD, PALMD, PAQR4, PARK7, PARP1, PARP10, PARP12, PARP14, PARP2, PARP9, PARVA, PAXX, PBK, PBX3, PCGF6, PCLAF, PCNA, PCNX4, PDCL3, PDE1A, PDE4B, PDGFRB, PDGFRL, PDIA5, PDIA6, PDLIM7, PDPK1, PDPN, PDXP, PEX19, PEX2, PEX5, PFKFB3, PFKFB4, PFN1, PFN2, PGM2L1, PGM3, PGRMC1, PHC2, PHF11, PHF19, PHLDA1, PHLDB1, PHPT1, PI4KB, PIGA, PIGS, PIM1, PIMREG, PIP4K2A, PIP4P1, PITX1, PKP4, PLA2G15, PLAAT4, PLAU, PLBD1, PLCE1, PLEC, PLEKHA2, PLEKHA4, PLEKHB2, PLEKHF1, PLEKHG4, PLEKHO1, PLEKHO2, PLIN2, PLK2, PLK4, PLP2, PLPP1, PLPP3, PLPP5, PMP22, PNPLA7, PNRC2, POC1A, POFUT2, POGLUT3, POLE2, POLQ, POLR2C, POLR3A, POP5, POTEF, PPDPF, PPFIBP1, PPP1CC, PPP1R15A, PPP1R2, PPP1R21, PPP2R5E, PPP3R1, PRADC1, PRAG1, PRC1, PRDM1, PRDX5, PRELP, PRICKLE1, PRICKLE4, PRIM1, PRKCD, PRMT2, PRPSAP1, PRUNE2, PSD4, PSMA6, PSMB5, PSMB9, PSMC3IP, PSMC5, PSMD7, PSMG1, PSPH, PSRC1, PSTPIP1, PTBP3, PTDSS1, PTGER2, PTGER4, PTGFR, PTGIS, PTGS2, PTP4A2, PTPN1, PTPN13, PTPRE, PTTG1, PUM1, PUS1, PUSL1, PXMP2, PXYLP1, PYCR1, PYGB, RAB21, RAB22A, RAB23, RAB38, RAB8B, RABEPK, RACGAP1, RAD51AP1, RAD51C, RAD54L, RAET1G, RAI14, RALGDS, RAMAC, RANBP1, RANGAP1, RARS2, RASD1, RASSF1, RASSF5, RASSF7, RBP1, RBP4, RCL1, RETREG1, RFC3, RFC4, RFC5, RGCC, RGL1, RGS16, RGS2, RHOB, RHOBTB2, RHOT1, RHOU, RIGI, RIN2, RIOK3, RMI2, RNASE4, RNASEH2A, RND3, RNF114, RNF167, RNF170, RNF213, RNF31, RNF34, RNF38, RNF44, RNMT, RO60, RPA3, RPL26L1, RPL39L, RPN1, RPS15, RPS6KA2, RPS6KB1, RPS7, RRAD, RRAS, RRM1, RSAD2, RSPO3, RTL8A, RUBCNL, RUNX1, RUVBL2, S100A1, S100A13, S100A16, S100A4, S1PR3, SAC3D1, SACK1D, SAE1, SAMD5, SAR1B, SARAF, SARS2, SBNO2, SCARF2, SCG2, SCML1, SCX, SDF2L1, SDHAF2, SDK2, SEC11A, SEC22C, SEC61B, SEC63, SECISBP2L, SELENOS, SELENOT, SEMA3B, SERPINB9, SERPINE1, SERPINH1, SERTAD2, SESN2, SETMAR, SFRP2, SGCD, SGIP1, SH2B3, SH3BGRL3, SHC1, SHFL, SHROOM3, SHROOM4, SIN3A, SIX4, SKA2, SKA3, SKP2, SLC10A3, SLC12A2, SLC19A3, SLC25A15, SLC25A23, SLC25A24, SLC25A4, SLC25A43, SLC25A5, SLC2A1, SLC2A12, SLC2A3, SLC2A4RG, SLC2A5, SLC35A2, SLC35B1, SLC35D2, SLC39A14, SLC43A3, SLC44A2, SLC5A8, SLC61A1, SLC66A3, SLC7A5, SLC9D1, SLFN5, SLMAP, SLU7, SLX1A, SLX9, SMAD6, SMAP2, SMC4, SMIM7, SMOX, SNRNP25, SNRPA1, SNRPF, SNX29, SNX30, SNX5, SOCS3, SOD2, SOX4, SOX8, SP100, SP110, SPA17, SPARC, SPC24, SPC25, SPCS1, SPCS2, SPCS3, SPMIP6, SPRED1, SPRY4, SPSB1, SRM, SRPRA, SRPRB, SRPX, SRPX2, SRR, SS18, SSC5D, SSR1, SSR2, SSTR2, ST3GAL1, ST3GAL5, ST6GAL1, ST6GALNAC6, STAT1, STAT2, STAT5A, STC1, STC2, STEAP2, STEAP3, STING1, STK26, STK32B, STK39, STK4, STMN1, STMN3, STN1, STRADB, STT3A, STT3B, STX12, STXBP5, SUPV3L1, SURF4, SUV39H1, SVIL, SWI5, SYNJ2BP, SYNM, SYTL2, TACC3, TAGLN, TAP1, TAX1BP3, TBC1D16, TBC1D3G, TBC1D9B, TBL1X, TCEAL3, TCEAL4, TCF12, TCF19, TCF4, TCTA, TCTN3, TDG, TEAD2, TECR, TEDC1, TEDC2, TENT5C, TFAM, TFDP1, TGFB1I1, TGFBRAP1, TGIF1, THAP10, THAP12, THBS1, THY1, TIMELESS, TIMM23, TIPARP, TK1, TLE1, TLE4, TLN2, TM9SF1, TMA7, TMBIM6, TMED10, TMED2, TMED5, TMED9, TMEM100, TMEM106B, TMEM106C, TMEM116, TMEM140, TMEM143, TMEM147, TMEM150A, TMEM158, TMEM203, TMEM245, TMEM250, TMEM254, TMEM26, TMEM63B, TMEM97, TMOD1, TMSB15A, TNFAIP1, TNFAIP3, TNFAIP6, TNFRSF10B, TNFRSF10D, TNFRSF12A, TNFRSF14, TNFRSF1B, TNFSF12, TNFSF13B, TNIP1, TNNT3, TOB1, TOLLIP, TOM1, TOMM6, TOP2A, TPD52L1, TPGS2, TPM1, TPM2, TPM3, TPST2, TPX2, TRAFD1, TRIB1, TRIB3, TRIM13, TRIM21, TRIM22, TRIM25, TRIM33, TRIM38, TRIM5, TRIM66, TRIM69, TRIP13, TRMT112, TRMT5, TROAP, TSC22D3, TSLIG3A, TSNAX, TSPAN3, TSPAN4, TSPAN5, TST, TTK, TTLL1, TUB, TUBA1A, TUBA1B, TUBA1C, TUBA3D, TUBA4A, TUBB, TUBB2A, TUBB2B, TUBB4B, TUBB6, TUBG1, TULP4, TXNDC5, TXNIP, TXNRD1, TYMP, TYMS, TYRO3, UBE2C, UBE2E2, UBE2L3, UBE2L6, UBE2T, UBE2V2, UCHL1, UCP2, UGCG, UHMK1, UHRF1, UNC45A, UNC93B1, UPF2, UQCC2, UROS, USP4, VBP1, VCL, VCPIP1, VEGFA, VKORC1L1, VPS25, VPS33B, VPS51, VRK1, VSIR, VWA1, WARS1, WASL, WBP1L, WDR1, WDR12, WDR36, WDR5, WDR59, WIPI1, WIPI2, WSB1, WTAP, XAF1, XBP1, XPO5, XPR1, XRCC3, XXYLT1, YAP1, YBX3, YIF1B, YPEL5, YWHAB, YWHAH, ZBED1, ZBTB21, ZCCHC14, ZCCHC24, ZCWPW1, ZDHHC16, ZDHHC17, ZDHHC7, ZEB2, ZFAND2B, ZFHX3, ZFP36L1, ZFP91, ZFYVE26, ZMAT3, ZMYM6, ZMYND15, ZMYND19, ZNF160, ZNF263, ZNF32, ZNF395, ZNF419, ZNF473, ZNF518B, ZNF565, ZNF669, ZNF773, ZNF84, ZWILCH, ZWINT, ZZZ3
Column: supp_075176.120_Supplemental_Tables.xlsx-Supplemental_Table_S3-symbol
Caption: Supplemental Material

Genes (536): AASDHPPT, ABI3BP, ADAM10, ADAM19, ADAMTS1, ADAR, ADCY9, ADGRG2, ADK, ADRB2, AGGF1, AGL, AGRN, AKAP11, ALDH9A1, ALG14, ALG8, ANAPC13, ANGPTL2, ANKRD12, ANLN, ANTXR1, APH1B, APMAP, APOBEC3B, ARHGAP1, ARHGDIB, ARL5A, ARLN, ARRDC2, ASB8, ASF1B, ASNS, ASPM, ATAD2, ATP2C1, ATP6V1A, ATP6V1D, ATXN7L3B, AURKA, AURKB, AXL, B2M, B4GALT5, BARD1, BEX1, BIRC3, BIRC5, BMPR2, BOLA2, BST2, C12orf75, CALU, CAMSAP2, CANX, CAPZB, CARM1, CASP1, CAV2, CBL, CBLB, CBX1, CCAR2, CCDC34, CCL20, CCL8, CCNA2, CCNB2, CCND2, CCNE1, CCNF, CD46, CD99L2, CDC20, CDC45, CDCA3, CDCA5, CDCA7, CDCA7L, CDCA8, CDK1, CDK6, CDKN1A, CDKN3, CDS2, CDT1, CENPA, CENPF, CENPK, CENPM, CENPN, CEP55, CHEK1, CHIC2, CHKB, CHMP5, CILP, CKAP2, CKAP2L, CKB, CKS2, CLIP1, CMTM4, CNOT6, CNTNAP1, COL12A1, COL1A1, COL1A2, COL2A1, COMP, COQ2, COXFA4L3, CPA4, CPEB2, CRIP1, CRTAP, CS, CTBS, CYB561, CYB5R2, CYTH1, CYTL1, DAZAP2, DCAKD, DDX17, DDX60L, DEPP1, DESI2, DIP2B, DLGAP5, DNAJB11, DNAJC9, DNMT1, DONSON, DPY19L1, DRAM1, DUSP5, DUT, E2F2, EBP, EDC4, EFEMP1, EIF2AK2, EML4, ENO2, EPSTI1, ERI1, ERMP1, EVI2A, EVL, EXO1, FAM3C, FBLN2, FBXO32, FBXO33, FBXO6, FEN1, FGFR3, FNIP2, FOXM1, FOXO3, FRMD6, G0S2, GALNT1, GALNT16, GBGT1, GBP1, GCNT3, GCSH, GDF15, GID8, GINS2, GLO1, GNG10, GPER1, GPHRB, GPR19, GPX8, GREM1, GSTM2, GTSE1, GULP1, GYG2, H1-10, H1-2, H2AC18, H2AC19, H2AC20, H2AC6, H2AZ1, H2BC12, H2BC5, H4C3, HAUS4, HECA, HELZ2, HERC5, HERC6, HFE, HINT3, HJURP, HLA-A, HLA-C, HLA-E, HLA-F, HLA-G, HMGB2, HMGCS1, HMGN2, HMMR, HMOX1, HNRNPAB, HNRNPUL2, HRCT1, HSPB6, HTATIP2, ICMT, IDH2, IDS, IFI27, IFI35, IFI44, IFI44L, IFI6, IFIH1, IFIT1, IFIT3, IFITM1, IL17RB, IL18BP, IMPDH2, IQGAP1, IRAK2, IRAK3, IRF7, IRF9, ISG15, ITGA11, JAM3, KANSL1, KCTD9, KDELR3, KIF20A, KIF20B, KIF23, KIF4A, KLHL24, KNSTRN, KPNB1, LAMTOR3, LAP3, LHFPL2, LMNB2, LMO4, LOXL1, LSM3, LSM4, LSM7, LTBP2, LY6E, LYVE1, MAD2L1, MANF, MAP1B, MAP1LC3A, MAP2K1, MARCKS, MATN3, MBP, MC1R, MCM3, MCM4, MCM5, MCM6, MCM7, MELK, MEST, MFAP4, MFSD1, MFSD12, MGARP, MGAT2, MGLL, MLEC, MLLT11, MRAP2, MRPL54, MT1H, MT1M, MT3, MTURN, MX1, MXRA5, MXRA7, MYADM, MYD88, MYL12A, NAP1L5, NCAPD2, NCAPD3, NCAPG, NCAPG2, NCK2, NCOA7, NDN, NDUFB2, NFIL3, NFKBIZ, NKIRAS2, NMB, NOL3, NOS2, NPR3, NRAS, NT5DC2, NUDT21, NUP37, NUSAP1, OAS1, OAS2, OAS3, OGN, OIP5, OSGIN1, P3H3, PABPC1, PABPC4, PAG1, PAK2, PAQR4, PARP10, PARP12, PARP14, PARP9, PARVA, PARVB, PBK, PBX3, PCGF6, PCLAF, PCNA, PCNX4, PCSK5, PDE4B, PDGFRL, PDIA5, PEX19, PGM2L1, PGM3, PHF11, PHF19, PHGDH, PHLDA1, PIGC, PIGS, PIM1, PIMREG, PLAAT4, PLAU, PLBD1, PLCG2, PLEKHA4, PLEKHF1, PLEKHG4, PLK2, PLPP1, PLPP3, PLSCR1, POC1A, POGLUT1, POGLUT3, POLA1, PPME1, PPP1CC, PRC1, PSMA3, PSMB5, PSMB8, PSMC3IP, PSRC1, PTBP3, PTEN, PTGER2, PTGER4, PTGES, PTPN1, PTTG1, PXMP2, RAB21, RAB3GAP1, RAB8B, RACGAP1, RAD51AP1, RANBP1, RARS2, RBCK1, REC8, REEP5, RGS2, RIOK3, RMI2, RNASEH2A, RND3, RNF213, RPIA, RPL21, RPL39L, RPL41, RPN1, RPS15, RPS7, RRM1, RRM2, RSAD2, S100A13, S100A4, SACK1D, SAMD9L, SAR1A, SCG2, SCML1, SDC4, SDHAF3, SEC22C, SEMA4B, SERPINH1, SH2B3, SKP1, SLC15A3, SLC15A4, SLC16A10, SLC20A2, SLC25A15, SLC25A43, SLC25A5, SLC2A1, SLC2A12, SLC2A4RG, SLC35B1, SLC40A1, SLC66A3, SLC7A1, SMARCC1, SMC4, SNX11, SNX5, SOX7, SP100, SPCS1, SPP1, SPRED1, SRPRA, SRPX2, SSB, STAT1, STAT2, STAT3, STC1, STK39, STMN1, STMN3, STRADB, STT3A, STX12, SULT1A3, SUV39H1, SV2A, TAGLN, TAP1, TFDP1, THY1, TIMELESS, TIPARP, TK1, TLE4, TMBIM1, TMED5, TMEM147, TMEM245, TMEM50B, TMSB15A, TNC, TNFSF13B, TOP2A, TOR1AIP1, TPGS2, TPM2, TPST2, TPX2, TRIM21, TRIM22, TRIM25, TRIM38, TRIM69, TRIP13, TRMT5, TROAP, TSNAX, TTK, TTL, TUBA1C, TUBB, TUBB2A, TUBB2B, TUBB4B, TUBG1, TULP4, TXNDC12, TXNDC5, TXNIP, TXNRD1, TYMP, TYMS, UBE2L6, UBE2T, UBL3, UCHL1, UHRF1, UNC93B1, UQCC2, VCPIP1, VPS25, VPS26C, WRAP73, WTAP, XAF1, XBP1, XXYLT1, YWHAG, ZDHHC16, ZDHHC17, ZFP36L1, ZMAT3, ZNFX1, ZWILCH, ZWINT
Column: supp_075176.120_Supplemental_Tables.xlsx-Supplemental_Table_S3-symbol_1
Caption: Supplemental Material

Paper: PMC7566571 (part 2 of 6)
